Paper: PMC5078799 (part 5 of 7)
Gene lists read by software from the paper's tables and supplementary files (Rummagene). Names were converted to human gene symbols, whatever the organism studied; row order is not kept.

Column: srep35815-s3.xls-miR-4709-3p_Summary-V_Genes_significantly_repressed_1_5-fold_by_miRNA_over-expression_in_HUVECs
Caption: Supplementary Excel File 2 (Dataset 2)
Genes (1739): ADA2, IVD, RAI14, XPO1, FANCG, TUBA4A, ZBED1, LTV1, ATP2B4, ARL2BP, CNBP, PHB2, SPIRE1, ORC1, MTX2, SLC25A24, TMEM50B, TEX10, MARCHF7, TCN2, ZNF598, BRWD1, IGF2BP3, API5, GINS3, PKIG, AIF1L, ANKRD39, ARL6IP1, ACP5, PIGM, PARD6A, NDST1, RUVBL1, RNF10, APPBP2, SDR39U1, NR5A2, TUBB6, PARP2, PRKAG1, CYB5R3, TMEM237, BUD23, DNPEP, RPL22, ST7, SYNE3, ECI2, SKA3, ZSCAN31, SNCG, SLC35A4, KMT5A, HEG1, POMGNT2, PTGS1, ZMYM4, ARF1, ZNF319, FLOT2, SLC37A4, AP1G1, ZNF185, MKI67, FAM120AOS, SMAD3, KIF23, PSMA2, HIP1R, WSB1, EIF3A, FAHD2B, PPP1CC, TRNP1, TMEM80, TBL1X, CCDC28A, BAZ1B, ACP1, FANCI, PLK1, PTGES2, TMPO, UBE2J2, FSTL1, E2F7, USP24, LAPTM4A, H1-0, MCM4, CTPS1, TRAPPC8, CCNA2, ATMIN, ASAP1, RBBP7, WBP4, MSRA, NUDCD2, KIFC1, CCDC178, IMPA2, PRPS2, OAF, RXYLT1, SLC25A10, PIGU, RAB11FIP2, ELAC2, CLEC2D, HK1, LMNB1, CRELD1, COL4A6, WDFY1, NHSL3, CTTN, SLC10A3, BLMH, IPO4, C9orf40, HSPH1, TMEM106C, CLDN7, LIG3, LATS2, NIPA2, MKKS, PLAC9, NQO1, NUSAP1, SPC24, DPM3, LARP1B, NME1, FRMD4B, PTPRA, B4GALT7, PLEKHG3, ARPC1B, DHCR24, CCNE2, PDE2A, MTRR, OPA1, SECISBP2L, TRIB1, TXNRD1, RSAD1, KIF20B, MT2A, AGK, ABCA3, CD99, DCTD, DDX28, GBGT1, USP13, YEATS4, LGMN, ERGIC1, CENPV, TMEM218, CGNL1, MRTO4, EIF3H, SLC38A1, HES2, SERF2, CFDP1, BCCIP, SGSM3, TYRO3, HRCT1, PFAS, ZNF91, CDK2, PRSS2, HROB, GMNN, APTX, SCYL2, NOP53, AP1S2, MT1X, PDE7B, FIRRM, MMRN1, KIF4A, PEG10, MAPK11, HIRIP3, IFT25, AARS1, MXRA7, SEMA3F, UBE2N, MUC1, NCAPD3, RAD23B, TNFSF14, LETM2, PRC1, NME1-NME2, DESI2, ITSN1, RPS6KA1, COQ5, MRPS12, CYB561, OCEL1, CENPK, CCDC6, IER2, NMB, B3GALNT1, ATPSCKMT, MEN1, SERPIND1, USP48, CEBPD, USB1, SYNJ2, MRPS26, CYB5A, SLC25A39, SSH3, P2RY2, RAB3IP, VMA22, RIN2, TMEM41A, FUT4, SLC47A1, SUMO3, ANXA2, MSMP, MYC, PFN2, PCM1, SPAST, RNF144B, TM4SF1, CD46, EXOSC7, RAB38, AXL, TIMELESS, BCAR3, RPS6KA3, SHROOM2, RRP15, RGMB, C21orf58, ZNF281, UQCC3, MAP2K3, CCNB1, CNOT6L, NR1H2, CALM1, KAT2A, PSRC1, BIRC5, NIBAN2, PTX3, MCM3, GCHFR, TINF2, AUNIP, CENPM, SRI, PPIH, CAPRIN1, PRTFDC1, DHRS1, SRXN1, LRTOMT, ITGA5, RGS5, PDCD7, RNASEH1, MAP3K5, CDC40, AGAP3, BCLAF1, SNAPIN, SEC16A, PHF19, MIS18A, ENOPH1, OXLD1, TRAM1, EMC6, TFB2M, ZBTB42, BRD7, HMGB2, PLAGL2, TCTN3, HSPA9, STX2, ANKRD20A1, ANKLE2, VAMP2, GSN, PBK, BBS2, DUSP1, TSPAN3, CHERP, CGGBP1, SRPX, TNFRSF6B, RABGAP1, GALNS, CKS2, PTPA, NOS3, TMEM51, KLK3, PLCG2, NSUN5, PDCD2, TMEM171, ARHGAP22, CHCHD6, ARK2N, ANAPC1, SLC48A1, OSBPL7, TYSND1, PUDP, RGS11, SIRT5, EFHD2, HNRNPC, DCTPP1, RNLS, COPS6, TMEM205, KANK1, HDAC7, PARP4, SPHK1, PAXIP1, ORC2, TUSC1, KIF11, EAF1, TMEM120A, PRKDC, TEX30, NUP205, ME2, YTHDF3, CXCL8, TTLL12, REEP5, EMILIN2, S100A16, NCOA1, MIS18BP1, ADAMTS9, CD82, VRK1, ADAM9, BRI3BP, PCID2, AP2B1, HERPUD2, MGAT4A, MICU2, MPP4, DONSON, POM121C, MAF1, IPO8, COX20, MBP, ARHGAP27, PRMT3, MAD2L1, TMEM245, UAP1, HSPA4, JOSD1, SPC25, LGALS3, SNN, POLR3F, MRPL46, GALNT4, PDCD6IP, SSRP1, DYNLL2, PHF5A, SNRNP200, RANBP1, BCKDHA, ZDHHC2, RPA1, PIGF, WDR4, NAV3, ASPM, ALDH6A1, UBE2D2, CEBPZ, GPSM2, GCLC, OSBPL8, UBE2C, EIF3L, ASCC3, ALDH1B1, USP9X, TMCC3, YAP1, NDRG3, ALS2, RHEB, VPS37A, TIMM9, TRMT5, CLN6, KRT80, NAV1, APCDD1L, PROCR, APOBEC3B, RER1, FIGNL1, ATP6V1C1, CLDN11, ARSK, LRRC20, TMEM42, ZWILCH, SCOC, CENPN, HMMR, LGALS9B, ZNF512, RPGR, PLP2, UNKL, MRPL41, TMT1A, ITGA10, ATG7, KIF2C, RPS7, SPRED2, BUB1, LTBP2, ZMYM1, CCDC28B, SPOCD1, GEMIN4, ELAVL1, MON1A, MTMR11, DTD2, CEP55, HID1, RHBDF1, ARL2, TSPAN4, MMRN2, APRT, NME2, STK16, NELFB, CNPY3, JMJD8, SRRM1, PTGFRN, AP1B1, FANCE, ACADVL, COMMD5, INCENP, E2F4, GALNT6, MVP, TNFSF4, DNAAF5, CDCA3, CEP70, CYYR1, PLCXD1, WDR18, PPA2, BLTP2, CENPL, NELFE, PPP1R35, TGIF1, STC1, ITPKA, FKBP1A, POLR1C, BCL6, GPSM3, DHX36, STRADA, EDEM1, BOLA3, DDX41, MCM7, ZNF207, RUMY4, GINS2, TMEM8B, DHPS, SEC24C, VPS41, RRP12, ACTR6, LARS2, PPT1, PFKFB3, CBX2, BTBD2, LRPPRC, TSEN2, TRIP12, MTERF3, FN3KRP, AP2A2, DEK, DCUN1D5, NSFL1C, RMI2, SLC11A2, FHIP2A, TSPAN14, PARP1, CKAP2L, SASH1, LFNG, ITCH, CDC42EP4, SDC4, CRACDL, ESPL1, ANXA11, DAW1, CDCA2, SCAMP1, CTNNBIP1, SLC61A1, HMGN4, GSK3B, GALC, ATP2A2, FAM149B1, C1GALT1C1, PIGC, PMS2, NOP2, AP3S2, DYSF, C8orf33, SPCS1, MPV17, UBL3, TIMM21, PGM2, TMEM14A, ZNF45, NUF2, SSNA1, NFE2L3, PNPO, HIGD1A, SP4, FBXW9, CENPO, SACK1D, JAM3, IBTK, UNC93B1, RAB7A, CCNY, BCS1L, DEPDC1B, SMAP2, SQOR, SPACDR, STX3, CDKN3, CPD, PPP2R2A, CAST, POLE3, NAP1L1, TMEM138, SUOX, PLAC8, CDCA7, FBXW11, RUVBL2, URM1, S1PR1, AHNAK2, CETP, COA1, ZDHHC4, SERPINB1, MCM8, ANKRD28, HCFC1, KNSTRN, APOBEC3F, VWA5A, NFKB1, AMD1, SPIDR, PRAG1, GSDME, NUP155, KDM5D, NMD3, FUOM, USP1, SERBP1, PRDX6, TIMM8B, VPS36, TSPAN17, MRPS27, DCAF8, CFAP97, SLC39A14, ZFP91, AVPI1, TMEM216, TUBA3D, TMEM88, EMP3, CCNB2, DFFA, NCAPG2, PHF20, CASP4, PPIA, MAPRE1, PPM1M, HCN4, GFM2, PGK1, TUBE1, CDC25B, FKBP1B, JADE1, TGOLN2, NEFH, GLUD1, ABCB10, GSTM1, SLC35H1, DNMT1, DBNDD2, FBXL7, MCM5, NBEAL2, XPO4, SFPQ, VPS25, GRB14, NHP2, RAC1, TSPAN31, ISG20, VAMP7, PRR32, AURKA, MYO1C, GPN3, TMEM54, DHRS11, ATF6, ALG3, ZFR, HMGA1, ABTB1, UBA52, EIF4G1, PLK4, ATG2A, CDKN2A, ZWINT, YTHDF2, TIGD5, PARPBP, ADAMTS1, CDKN2B, ANLN, B4GALT5, SON, PIF1, DPAGT1, DCBLD2, DNAJC9, GSE1, PEX2, COA5, HS2ST1, TMEM256, FAM24B, THOC2, CYB5R4, CPNE3, NUP88, ADIPOR1, NSUN2, TMEM156, TPCN2, STK39, ARSJ, CTDSPL, AHCTF1, UCP2, SNX5, ARHGAP4, NDC80, ACACA, PLD1, THAP12, PPP2R2B, BTBD10, MPDZ, PUS7, HDHD2, RASIP1, NEK1, RBMS2, TRIP13, RRP8, ODC1, BCL2L1, ACAD9, SFSWAP, PKN3, ENO1, OXSR1, BMP2K, MIDN, BCL2L12, SLC2A3, ING3, TFF3, MYO10, SLC43A3, COA3, TTF2, TCF3, TTK, GPR4, HAX1, FAAP20, SLC20A1, NAA50, CDCA4, TUBGCP4, PNPT1, BORA, ALAD, AFG3L2, DUSP5, CAT, PLEK2, SLC5A6, TAF1B, CLMB, STIL, SLC2A10, PURB, TMUB2, BSCL2, RAD54L, ECHDC2, FANCD2, LYPLA1, ADTRP, RAD51AP1, PRKCH, WEE1, OPA3, PYGL, CNOT6, MGAT2, ELMOD1, TTC5, TMEM126B, ANGEL2, LITAF, SNX4, CUL4A, POC1A, RFC4, AP5M1, FBXO11, FUS, FOXM1, MXD3, ALDH1A2, ING4, NPEPL1, SYNCRIP, SMIM11, CD47, MSRB2, PTTG1, CCDC59, PPP1R18, HARS1, ACO1, NCAPD2, ZC3H15, DLL3, HMOX1, RABEPK, PNKD, RBPMS2, G6PD, ZMAT2, PIGN, POLA1, SMAGP, IGF2R, ANAPC11, PAK4, NR2C2AP, BRD3OS, KIF22, POLR3G, POLR3K, GLDC, RYK, DIMT1, MARCHF2, AKR1A1, CDCA5, ADGRG1, C2CD2, YWHAZ, PSME3, RNF31, DNAJC8, AP3M1, DLG1, DUSP3, LPIN2, AIG1, VPS45, NUDT1, TEFM, MFAP3, ID3, OTUD6B, NDUFAF3, BBS7, POLR1F, ATP5MC1, NRIP3, TM2D3, COX7A1, IL33R, HCFC1R1, GPN1, RNF213, SRSF3, TRAP1, ETV4, PHKB, CYBA, FAR1, FOSL1, TOPBP1, CENPE, ANKRD16, FCRLB, ITGB3, PIK3C2A, NOL11, NAA15, CPQ, SUPT16H, SLC25A23, COQ3, PXN, NRCAM, HAT1, SELENON, PHYKPL, DEPDC1, CSE1L, EEF2K, BUB3, TAF4, ANAPC15, SMC4, KIT, ABCC4, MRPL42, AFAP1, CDC42EP2, PPFIBP1, PIMREG, LYSMD2, DIPK1B, E2F2, DTL, SKP2, PIP4K2B, MRPL4, NRBP2, SEMA4D, CAPN2, GPC5, SMIM7, RFC5, CYSTM1, RLIG1, ANAPC4, TRIM7, ANPEP, MARCHF4, TRABD, TEDC1, PAPOLA, THUMPD2, STEAP3, SNAPC5, AFMID, PLAUR, PIGB, CRTC3, RAB11FIP5, BRIX1, EMD, SLC7A5, PCLAF, GABARAPL2, SRD5A1, MIX23, NOB1, ATP5MJ, TMEM147, MSL3, LRR1, MTFP1, ANAPC13, AKAP11, TMEM43, NUDT15, NLGN1, TPX2, TRA2B, METAP1, SNU13, TEAD4, MSRB3, MED20, BCAR1, KRT19, SPG21, CDC45, SLC68A1, RITA1, DBNDD1, URGCP, NSMAF, SLC25A15, VAMP3, NBN, TRPT1, CANX, SLC25A19, DR1, SIPA1, GNG11, SDHAF2, ACOT11, RAB8B, TMEM160, CCDC167, OSBPL2, WDCP, GNG12, LRRFIP2, PAK1IP1, TRIM44, PRPF31, REXO1, FYCO1, ATXN10, NCBP3, TMEM203, NDRG1, DPY19L1, RNASET2, ITPR3, NDUFAF5, CRTAC1, FASTKD2, GSTM2, CCNA1, MGAT4B, GET3, CSTF3, SERINC3, MAPKAP1, GALE, HSD17B2, GPER1, ST6GALNAC4, MARCHF3, SIK3, ESD, ID1, OPN3, PAICS, GRWD1, TSR1, RABL2B, PRR11, MT1A, SAPCD2, RFX5, DCAF12, PIGY, C12orf43, EXTL2, EML1, MBIP, ABI3, HOPX, SLC35B2, TPRKB, GPRC5A, TMEM141, SSR1, NUCLEOLIN, AHNAK, RCL1, PRSS23, HAUS4, RAPH1, MYO19, GPATCH4, ARHGAP19, TNPO1, MFF, OAT, PTRH1, PPM1F, RINL, TIMCC, LSM5, TMEM150A, CCL15, WDR36, SF3B1, ANTKMT, G3BP1, TUBA1C, HDDC3, CIP2A, MAP6D1, TSTD1, SULT1A3, SLC35F2, RPL39L, RNF5, POGLUT1, MED30, LSM6, DUT, SNRNP25, CDK10, CENPF, GATAD2A, ABHD15, RBM17, DPH3, PLAT, CORO1C, GNPDA1, HSPA12B, DDX46, MRPL11, KNTC1, MIF4GD, ROBO3, DARS2, DPP9, S100A6, GTSE1, L2HGDH, DGAT1, TOMM7, TAF10, ORC6, ABCB9, DENND5B, CNIH4, ZNF22, SMC2, CD164, NET1, NT5C, DDX10, CCND1, PIEZO2, KIF15, GAS2L3, PAXX, EHBP1L1, JPT1, CD59, PLAU, PIGA, DHX34, OSBPL3, LYRM4, PLEC, SMAD5, CDC26, CCAR2, SUB1, CEP41, PRKCE, GLMP, PEMT, HLA-DPA1, ACYP1, KBTBD2, NOP16, NDC1, APP, ATP8B2, CCNB1IP1, EI24, SKAP2, EEF1A2, KIF1C, TIPE3, RPL21, RTTN, PLPP3, IRAK2, OIP5, SACS, ATAD2, MIEF1, KLHL3, FAM111A, RAD23A, TFDP1, PEDS1, CMTM3, ZNF362, CASP2, SPNS2, DAZAP1, ZNF467, ANO6, NME3, RBM25, ARIH2, PPOX, MLLT6, ARHGAP21, RABL2A, SGO1, CD44, LRP5, NFS1, TMEM14B, SLC35A3, BARD1, SLC24A1, SRM, DBNL, FLNC, RNMT, SORBS2, HNRNPH1, NEK2, NDST2, WDR55, NCKAP1, TTC23, RHNO1, PPP4R1, MORF4L1, METTL1, DIXDC1, LHX6, ADCY3, RPP40, PLD6, SMARCC2, SMYD2, TMEM177, TKT, PHTF1, DNAJB12, BLVRB, LAPTM5, GLCE, PGF, SF3A3, KIAA2013, MLEC, RGS17, BMS1, RFWD3, DIS3L, PRSS3, GCLM, ABCF1, CYTL1, CLTB, GNPDA2, FAM107A, SPNS1, ARHGAP24, QSOX2, CPAP, RFC1, TACC3, QDPR, SRSF7, NHERF1, MOB1A, GSKIP, NFIB, CLDN14, ASGR1, FNDC3A, TTC4, NUP54, DNASE1L1, HJURP, MME, POLR2L, CD163L1, KLC1, UBE2G1, SAP30L, RRP7A, MRPL20, ADRB2, CEP85, INTS4, CYB561A3, NR2F1, CD151, POMGNT1, TRIB3, PUS1, CARD8, CMTM4, PHKA2, ABHD8, SRFBP1, NUP37, MCM6, EIF1AX, ZNF706, POLR3E, INSIG1, PERP, MRPS10, TEDC2, CELF2, RBBP8, CTC1, SLC27A5, SPOCK1, MYO5A, RFC3, FAM131A, CLCC1, GABBR2, EMG1, GLA, CCL14, TOP2A, PLEKHA2, NUP107, FYTTD1, MNS1, MYRIP, NOC3L, CYB5R2, LANCL1, STAU2, SPRY2, PNMA2, ARL6IP4, TNS1, SH3GLB2, CTBP1, ITGA3, DHX15, UNC5A, IFI27L2, MZF1, CHST15, CDK9, PRDX1, CYREN, ASF1B, PGAM5, RCC2, EIF2S2, SLC4A11, POP5, BNC1, UQCR10, SLC39A11, EIF3E, SLC29A1, ATG5, UBE2J1, ISYNA1, PXMP2, POLG2, SCARA3, RABL6, CSNK1A1, IGFBP6, MED24, RNF8, CDC20, SCAP, ZDHHC7, FTH1, MTUS1, TOMM40L, IQCC, ARHGAP23, SLC39A3, CCNF, SNRPD1, CENPW, RPRD1B, ARSA, TSHZ3, RIOX1, VMA12, NENF, EXO1, DKK1, MARF1, FOXRED2, RGCC, GNS, RGS20, LRBA, CKAP2, ANXA3, AMMECR1L, PHLDB2, C2CD5, CALM3, HLTF, BPHL, MED4, PMF1, SRPRA, HNRNPA0, ME3, UBE2T, TBC1D2, NAT10, MYOF, SNX6, SART3, MAP1B, COBLL1, MMGT1, DEXI, SLC16A5, CDCA8, FBXO7, LGTN, PLEKHG4, DNAJC14, RNF26, BAP1, COA4, TMEM126A, DIAPH1, C11orf58, MT1G, PTGER4, LHFPL2, PRIM1, MIS12, SLC33A2, PGAP6, PSEN2, LDOC1, KPNA4, CD68, NASP, DAB2, LSM10, PTK2, ARL17B, CHAF1A, MELK, MAP3K20, BUB1B, DNAJC17, POLD1, LPCAT1, BLCAP, SSBP4, GPR162, SEC31A, PREX1, DLGAP5, SMCO4, MMP10, B2M, RUNX1, EDEM3, POLE4, TSHZ1, BRAT1, ATP5MG, GYPC, NIP7, BRCA1, IDH3A, ADAM15, KLHDC8B, AGPAT2, IVNS1ABP, NDUFA3, MGLL, TBC1D8, TINAGL1, NR2F2, COG2, HIBADH, FEN1, S100A10, SULT1A4, MT1F, BHLHE40, ALDH1A3, FAH, LAMA5, ADAMTSL1, REX1BD, EEF1A1, FAM110D, SLAIN1, UBE2L3, VAMP8, GCN1, BACE2, MANEA, UBXN8, PROSER1, XPO5, IDNK, ZBTB22, SH3D19, CBX6, EMC4, G6PC3, KIF20A, MAPKAPK3, LYAR, CEP128, GMDS, SYT15, SHC1, KIF18A, DOCK7, HEBP1, PLPP2, CCM2L, STARD8, RRM1, TROAP, GMPPB, EIF4E, OBI1, PCBD1, LZTFL1, CDC25A, IKBKE, B4GALT2, TMEM158, CLEC1A, PLXND1, INIP, MORN2, ACKR3, TMEM39B, GMFG, PECR, TATDN2, GART, SEH1L, ADH5, KIAA1549L, MYADM, RSBN1, TTLL5, COQ10B, MED1, CAVIN2, OGG1, POLA2, ARMC10, GPC1, MTMR6, CALML4, UBE4A, MRPL24, FGD5, PIGQ, DOCK10, SKA1, ICAM3, G3BP2, MTFR2, FANCL, NECAP1, INTS9, NEIL3, TSFM, APEX1, HPCAL1, PAGR1, COTL1, FJX1, CDS2, CHPT1, TOMM34, TRIM6, KLHL8, MRPL52, SPDL1, AGBL5, THOC7, RAD21, KIF14, ZNF469, RPL32, LRP8, S1PR3, C1orf174, TXNIP, KIAA1191, RPLP1, LRCH4, SPARC, UTP14A, VTI1B, PDE12, ZFP36L1, SRRM2, NAXE, CHTF18, NUP98, DPP7, MCM3AP, CHCHD7, USP38, SERPINB2, AGFG1, EXTL3, FARP1, HMGN2, GPX1, NAV2, HNRNPDL, TFRC, CNOT4, MMS19, HPS6, KLHDC4, NCAPG, SGO2, PRKRA, KCMF1, TMEM74B, DNPH1, KYAT1, ZNF629, CAPG, IARS1, NXT2, CENPA, SYCE1L, ELP4, UNG, LARP4, TRAPPC3, UBE3B, TIPRL, L3MBTL2, EEF1AKMT3, H2AX, KTN1, NTM, SERINC2, MACROD1, GALNT11, VCF1, AMFR, HSBP1, SERPINB9, UBN1, RNF20, KPNA6, ZNHIT6, ADIRF, BNIP3L, FAABTP, LDHB, PSMD5, EVA1C, SLK, SKP1, FZD8, DDX21, PRPF38A, MPZL2, ITGB3BP, TMEM258, MRPS2, MANBAL, ECHDC3, CCDC34, AURKB, MATR3, MMACHC, TRIOBP, NTSR1, ALG6, CXCL1, PITX1, STAMBPL1, FKBP15, SCD5, TOMM5, SLC8B1, MGST2, BID, RGS4, AHCY, COPS7A, LHPP, LAGE3, RNF121, CKS1B, GNGT2, PRMT6, GRK6, CBY1, ADSS2, LRRC8A, VASP, METRNL, COPZ1, NYNRIN, TGM2, UBE2D4, NME4, NMT2, RRM2, CYB561D2, ZBTB47, UHRF1, COL17A1, ECT2, ZDHHC5, FOXN2, GFM1, COL13A1, B9D1, MPRIP, SLC43A2, NABP1, EEF1E1, KDM5B, TK1, POLE2, DDX19A, POLQ, PWP1, ZCCHC9, CCNE1, TNFSF12, USP14, SLC35D4, VPS50, GTPBP4, MT1E, CDK5RAP2, SDHD, LYVE1, COPS7B, RPP25L, PRRG1, EPS15, SPAG5, SIGIRR, RACGAP1, HSD17B4, FBXO5, MCM10, DCAF11, KCTD20, MED23, MAGED2, BAG5, PRRG2, MCM2, SUV39H1, FAHD2A, SMARCAD1, TXNDC12, AEBP2

Column: srep35815-s3.xls-miR-4709-3p_Summary-VI_Predicted_targets_both_repressed_1_5-fold_by_miRNA_over-expression_in_HUVECs_and_differentially_expressed_in_PMBCs
Caption: Supplementary Excel File 2 (Dataset 2)
Genes (206): COBLL1, SLC35A3, MATR3, ASCC3, GALC, POLR3F, CAVIN2, MLEC, WDFY1, PRKAG1, MYO5A, GABARAPL2, LAPTM4A, EIF1AX, FUT4, FHIP2A, UBE2N, EXTL3, BRWD1, SLC35F2, CGGBP1, ACADVL, CHST15, CNBP, LARP1B, POLA1, NMD3, VAMP7, IBTK, PPP1CC, NUSAP1, SPG21, FAM149B1, KPNA4, SMARCAD1, NIP7, CD46, ADSS2, IVD, RAB8B, PRKRA, SNX4, SCYL2, SECISBP2L, EIF3L, GPN3, MMS19, ZFP91, AGK, CD99, APPBP2, ACTR6, NSFL1C, PLAGL2, RLIG1, ME2, VPS41, ATMIN, PRMT3, SLK, NUP155, ARHGAP21, ANAPC13, UBE2J1, TSHZ3, UBE2D4, SLC35H1, AHCTF1, MTMR6, DHX15, REEP5, RAD51AP1, ATG5, SPIRE1, STAU2, FBXW11, USP48, RAB11FIP2, CAST, EIF3E, CPNE3, G3BP2, PTK2, HS2ST1, SON, CDC40, ZFP36L1, APEX1, SUMO3, HERPUD2, RAB7A, CRTC3, TNFSF4, THOC7, CPD, GFM1, WDR55, RAB3IP, HDHD2, VPS37A, CMTM3, NME2, ANKRD28, ARK2N, LRRFIP2, UBE4A, RAB11FIP5, ARL2BP, EIF4G1, RPA1, SNN, NUP54, SPAST, PDE12, SLC11A2, SMAD5, PRSS23, ZMYM4, CDC42EP4, NUP107, TAF4, VCF1, MED30, MGAT4A, RYK, RTTN, TNPO1, JOSD1, DUT, FNDC3A, VPS50, INSIG1, LRP8, XPO4, RFC1, TFRC, FKBP15, PRPF38A, CAPRIN1, JAM3, NCOA1, CTBP1, EIF3A, ACO1, ZNF207, HMGN4, RNF20, RPL21, OSBPL8, CD44, SERINC3, TRAM1, VPS36, EPS15, SRRM2, PPP4R1, TMEM138, DR1, STX3, AP1S2, MTX2, PNPO, NOC3L, AKAP11, FBXO11, B4GALT5, TMEM126B, SF3B1, RUVBL1, RPP40, SSR1, KBTBD2, TMEM80, BBS7, DARS2, OXSR1, PIGN, ZNF45, TOPBP1, MMGT1, ZMYM1, LDOC1, G3BP1, DDX46, ANGEL2, USP9X, MED23, EEF2K, SLC2A3, ASAP1, SERBP1, CALML4, USP38, MPV17, GTPBP4, AMD1, ATP2B4, MGAT2, HNRNPC, CHPT1, PGK1, DOCK7, SUB1, TMEM43, SKP2, DOCK10

Column: srep35815-s3.xls-miR-4709-3p_Summary-VII_Predicted_targets_repressed_1_5-fold_by_miRNA_over-expression_in_HUVECs_differentially_expressed_in_PMBCs_and_within_IPA_gene_set
Caption: Supplementary Excel File 2 (Dataset 2)
Genes (41): SCYL2, EIF3E, LARP1B, ASAP1, ZNF207, ATMIN, SLC2A3, PGK1, AMD1, TFRC, POLA1, ACO1, PRMT3, PIGN, G3BP2, ACADVL, JAM3, ADSS2, USP48, CAVIN2, UBE2N, ARL2BP, PDE12, CPD, ACTR6, TRAM1, SNN, ATP2B4, CAST, ATG5, TOPBP1, CALML4, SERINC3, TNFSF4, OXSR1, CD44, MGAT2, CD46, BRWD1, RUVBL1, APEX1

Column: srep35815-s3.xls-miR-103a-2-5p_Summary-III_Predicted_targets_differentially-expressed_in_PMBCs
Caption: Supplementary Excel File 2 (Dataset 2)
Genes (666): EBF1, BCAT1, NIN, TTC17, HIF1A, MBP, AIFM1, PAK2, PHF3, ATP5PD, KIAA0232, RAB2A, BAK1, RYK, LPP, G3BP2, LENG8, ATF6, CPNE3, STK35, PIGN, CNOT3, NARF, NUFIP2, PGM2, ATP5PO, TBC1D9, FAM13B, ARSB, EEF1D, ANTXR2, SLTM, ATRX, SLC25A13, VPS13C, LEMD3, FOXN2, THOC7, MXD3, ZNF589, HYOU1, DDX27, ANKRD11, ZFHX3, BORCS7, TRAK1, POLA2, RARS1, PTPN4, MBOAT1, PA2G4, CPOX, SDHAF3, PBXIP1, AUTS2, RPS15A, VBP1, NCOA7, ATP6V1A, GALC, PAPOLA, PTPN22, TNPO1, MS4A14, NT5E, GSPT1, PDSS2, CARS1, QSOX2, CHM, KNTC1, NNT, VAMP4, UBR2, TP53BP2, ITPRIPL2, NME6, PTPN11, PAXIP1, INTS2, LRRC58, ZNF185, CAPZA1, PSME1, ATXN1, USP8, ZSWIM6, NUMB, HPRT1, CCT4, UBN2, SEC14L5, BBS7, ABLIM1, SMC2, LYRM2, KPNA4, IQGAP2, HPS5, CYREN, ILRUN, DYRK2, GGA3, SSR1, COMMD2, KPNA1, RASSF1, SOCS2, JAM3, MYBL1, RPL4, ARID4B, LMBR1, MAP3K8, EIF4G1, SENP7, UBQLN2, ALDOB, RSL24D1, TTC27, CTNNA1, SAR1B, CACNA2D4, ABCB9, ALG5, IFT57, HMBS, OTUD6B, XPR1, UBA6, ERLIN2, TNFRSF25, ZRANB2, RETREG2, SPPL3, KIAA0513, TMEM71, ARFGEF2, RASSF2, FHOD1, SNX4, DENND4A, AASDHPPT, SLC25A20, PRCP, ANKMY2, RAB22A, SGSH, AK2, CHCHD5, RNF20, GTSF1, MED14, PROS1, CPEB3, HNRNPA2B1, MFHAS1, OSBPL9, REPS2, MYNN, MTPN, CR2, GLS, RPL30, CMPK1, CREBBP, WASHC4, UPF3B, LMO2, ACTR6, BPNT2, EXOC4, MTA1, USP9X, MRPL1, RSU1, PDS5B, SPRED1, IGF2BP2, IDS, SHPRH, ZNF831, FKBP15, VEZT, ACAT1, PHF14, COX7A2, ANKS1A, PIK3AP1, ABHD2, ARHGAP15, PRKAG1, INTS6, ZNF827, G3BP1, UPF2, PRKRA, TLE4, ZNF318, EDEM3, EIF3M, JMJD1C, DPH3, MTHFD2L, H2AZ1, PTGER4, ZFP36L1, UBTF, SCYL3, ATG16L2, DDX11, MED24, MRPL47, FBXW11, APPL1, STIP1, MAPK1, PGK1, SLK, SPOPL, NCSTN, TCF7, CUL4B, RELA, H6PD, ASCC3, TUBGCP6, FUT4, ZNF207, ANKS3, PTK2, BNIP3L, NUP43, WAC, ZNF276, YY1, ADD1, SPATA7, RAB31, ARID5B, PHKB, TOP3A, BMPR2, FLI1, RAD51AP1, HSP90AA1, FBXO32, RAD23B, VKORC1L1, TMX1, ACAA1, NUMA1, CEP78, INPP4A, KLHL2, AP2B1, PDCL, GFM1, PARP3, GRSF1, NDFIP2, MAP2K3, SLFN5, PRPF40A, HSPA5, ACTB, COBLL1, CHD4, IPO11, PLEKHB2, PPP1CC, PAQR3, SCD, HDDC2, AQP9, LCOR, SLC36A4, TLN1, ARID2, TFRC, MSH6, ETF1, BTBD7, ABCB10, MRPS33, RPS6KA5, CTSO, ZYG11B, SUCLG2, CYTH1, RAP2C, SRP72, ZMIZ2, OSTC, ZNF365, DPY19L1, IFNAR2, PON2, APLP2, HADH, ULK3, UBLCP1, ARK2N, FYN, ANAPC13, AGPS, CHUK, TAF1B, ADGRE2, ZNF746, GBP5, PRDM10, MRPL10, SMAD5, CILK1, KIF5C, CDK6, APOL3, SUMF2, UPF1, IREB2, LANCL2, MAX, NUP98, CEP15, MTMR9, WNK1, PACSIN2, GNL3, ISY1, STAG1, NAXD, LARP1B, RHOT1, PARP9, RHOU, PPFIA1, RBX1, WDR75, SH2B1, ZNF25, BCL2L13, SNX14, RBM39, NUSAP1, ARHGEF3, CEP68, DENR, CDYL, SYNCRIP, DCTN4, SMARCAD1, SLC44A1, SLC20A2, AFF3, ABHD12, PPP4R1, ANKRD6, RAB40B, ERO1A, CDK5R1, PDHX, CETN3, RRAS2, RSRC2, RPL21, FBXL5, RETREG1, MSN, SNX27, NUP107, C18orf21, RGS2, NSMCE2, LMO4, PPP2R1A, NARS1, BMF, AMD1, MCFD2, GALK2, SFT2D2, NHLRC2, MAP3K1, RECK, TSPAN18, ADARB1, ZC3H7A, HIPK2, CD99, HMGCL, TPMT, MTHFD2, RAB11A, NAB1, ZFAND3, SRRM2, UPF3A, ATG9A, OGG1, RWDD2A, MRPL20, BRD3, RHOA, POR, COPS8, RGS10, RPP40, VRK1, CD46, SH2D3C, L3MBTL2, NCOR2, CBX5, CSPP1, FNDC3B, ZNF783, C16orf86, CLIP1, AMMECR1, TRIM33, IRAK2, LYPLA2, CCNG2, TSC22D3, RTTN, ARL6IP5, TSPAN33, BMI1, CSTB, TJP2, ABRAXAS2, TMEM250, CCPG1, RWDD1, SMARCE1, SIGLEC10, ATXN7L3, ZNF507, TIPE1, ACVR1, HERC5, RIMS3, SLC30A9, EIF4G2, BCKDHB, ANKRD17, PPP3R1, NR3C1, VPS37A, SIRT7, PPP1R16B, OXR1, CAB39, SMARCA2, GNAZ, SP4, EXOSC10, NCOA1, USP3, PARP15, BMP2K, RASA1, BIN1, ATP2B1, PLEKHB1, ZNF23, NAE1, NIPA1, CHD9, MRPL27, RALGAPA1, ITPRIP, PIK3R1, DCP1B, MLEC, THUMPD1, PSME4, RPS6KA4, HDHD2, HDAC4, SLFN11, BRD10, TAF1L, SIRPG, PSME3, CYB5A, CD44, TGFBRAP1, GBF1, PSIP1, KPNA5, VAV3, ILK, IBTK, SWAP70, ABI1, PSMD3, NFXL1, HSP90B1, CHD8, SARAF, TMEM43, DCUN1D1, AIDA, SPEN, NUTF2, TMEM187, MLKL, CEP192, DPH2, PFDN5, SH3BP1, SP3, TMEM170A, HNRNPU, ZCCHC7, RAB10, ZFAND5, USP38, SEC62, SMARCA5, TIMM8A, GAS7, AP1B1, NIT2, CCDC91, NFAT5, UFM1, MED22, MKRN1, ZMYM4, OPTN, MAN2B2, DAAM1, USP10, TLE5, PRKCB, NEDD9, RMI1, PABIR2, ZNF74, GPN3, SETD1A, MYCBP2, HCFC2, LSM8, PCNP, FAS, REEP5, ALS2, KATNAL1, AGGF1, CLIP2, SLC25A29, DOCK7, CFAP298, GK5, SMC6, CGGBP1, RAB11FIP2, EEF1B2, ACSL1, UBE2D4, GMEB1, SON, THAP1, SLC35A5, PCNX1, SEPHS2, DDX47, RHBDD2, ARPP19, DUS4L, DENND11, DIP2B, NMD3, EPSTI1, PLAGL2, ZNF142, POLR1E, RAD21, SAR1A, PDXDC1, SACS, WSB1, PARP1, ERMAP, MBNL2, SNX1, ABCA2, TPT1, DLD, COP1, SUPT5H, TRIR, CCDC90B, MYO5A, EPB41, POLA1, ZFP91, SYPL1, STX6, HS1BP3, ATP6V1G1, UBE2H, DICER1, TMOD2, SPAG9, DPM1, DCTN2, HSPA4, RAB3GAP2, COMMD9, NSFL1C, THOC5, AFTPH, PTMA, ASAP1, OCRL, NUCKS1, RPL3, TAP2, INF2, BRPF3, MTRF1L, NHSL2, PHKG2, IDE, CDK5RAP3, ACLY, SRP9, CTBP1, PRPF38A, ADAR, BRD7, ABCB1, MAN2A1, CHD3, NUP205, USP42, CCDC137, TMEM41B, MIS12, GNAI2, UBE2Z, NGLY1, C3AR1, UTP23, XPO4, VPS35, GOLT1B, TUBGCP5, PPM1D, UQCRB, SNX13, AK3, CCDC50, TSC1, SLC25A16, AUH, GLO1, YWHAH, YOD1, TBL2, TFAM

Column: srep35815-s3.xls-miR-103a-2-5p_Summary-IV_Predicted_targets_within_IPA_genes_sets_and_differentially-expressed_in_PBMCs
Caption: Supplementary Excel File 2 (Dataset 2)
Genes (147): PPP3R1, IFNAR2, RASSF1, PIGN, CDK6, MBP, ABCB10, TSC1, EPSTI1, NUMB, BMF, SCD, TFRC, WNK1, AQP9, HSPA5, RAB31, TP53BP2, ATP6V1A, SYNCRIP, GRSF1, SOCS2, NT5E, CR2, ACSL1, RPS6KA4, BMPR2, JAM3, PRKCB, ACVR1, TCF7, NCSTN, UBE2H, GNAI2, NDFIP2, ZNF207, NFAT5, ADARB1, ATXN1, TPMT, SEC62, VAV3, RAD21, CHD4, BCAT1, ACTR6, HNRNPU, CDK5R1, C3AR1, TSPAN33, LYPLA2, CD46, VRK1, PGK1, PTPN11, CHUK, BTBD7, CEP68, HSPA4, LMO4, GLO1, MYNN, TMX1, AFTPH, RECK, RSU1, BAK1, MAN2A1, NR3C1, RPS6KA5, MXD3, MFHAS1, FNDC3B, OPTN, OCRL, HDAC4, MAP2K3, DICER1, MTHFD2L, FBXO32, SLFN5, PIK3R1, ACLY, DENND11, TNFRSF25, ASAP1, CHM, MSN, MAP3K8, PTPN22, ZFHX3, PTGER4, EPB41, PHKB, CCDC50, ILK, ACTB, SP3, GMEB1, PROS1, RALGAPA1, BMI1, TAP2, TBC1D9, SPRED1, ABLIM1, FYN, FAS, RELA, CD44, CACNA2D4, TGFBRAP1, PGM2, APLP2, ALDOB, TSC22D3, APOL3, FBXL5, HPRT1, G3BP2, ACAT1, HSP90B1, ABCB1, RHOA, IDE, RAB2A, UQCRB, IDS, BNIP3L, POR, PPFIA1, YY1, ATF6, HIF1A, ZNF827, MYCBP2, RAD23B, PTMA, RGS2, CSTB, PARP1, LARP1B, AFF3, AMD1, POLA1, ADD1, RAB10

Column: srep35815-s3.xls-miR-1253_Summary-III_Predicted_targets_differentially-expressed_in_PMBCs
Caption: Supplementary Excel File 2 (Dataset 2)
Genes (707): CSNK1G1, SLC25A16, FNDC3B, CHMP2B, CYRIB, SSBP2, TRAF3IP3, TSC22D3, DENND4C, CPD, UPF2, MGAT4A, AKAP11, SPARC, PPP1CC, MYADM, RNF20, VCPIP1, AGPS, HSD17B12, E2F3, DOCK11, CDK2AP1, GANAB, CD86, TSC22D1, MTX2, TMEM165, NIPA1, UBE2Z, MLEC, CHCHD5, HS1BP3, PAF1, TMEM184B, BPNT2, NIN, CPOX, CHPT1, FBXO32, PIGP, PIM2, MYBL1, UBE2D3, PRKCB, DCP2, KIR2DL4, DCUN1D4, FHIT, POLR3B, TLE4, PLEK, FAM13B, HERC5, VPS41, ATRX, CEP63, STAMBP, TAP2, SPCS3, KIAA0513, BAK1, GNA13, SEPTIN7, SLC30A1, TC2N, WASF2, SNTB2, EXOSC10, TPD52L2, REPS2, GPA33, ATAD1, MTMR9, CCT3, EDEM3, CTDSPL, DENND11, RNF26, SLC35A1, CEP15, TINF2, CBR4, SFMBT2, VAMP7, LETMD1, EEIG2, SNX13, ATXN2L, PCNX1, INTS9, KCNH8, DEGS1, PREX1, FLNA, SLC4A2, RBM22, CENPN, POLR2C, MLF2, TOGARAM1, HIPK2, TFAM, RALB, MAFG, BTAF1, EIF4G1, PAQR3, TLK1, PABPN1, RUFY3, PTTG1IP, YARS1, LENG8, MFN2, PARP1, SSR1, LRRFIP2, CHSY1, PTPN12, NBPF20, DIP2A, TGFBRAP1, SLC36A4, PTEN, TRAM2, XRN1, PDE12, TMEM41B, EPRS1, PTS, ALG9, DENR, TMEM126B, PRPF40A, SVIL, BORCS7, RAB11A, FAM89A, TMEM167A, RP2, GTF3C3, IMPA1, PSME3, NUFIP2, ANKS1A, BET1L, CDK5R1, CDK5RAP3, PA2G4, PHF1, KGD4, CYB561D1, SNAPC3, COCH, ERICH1, NFATC2IP, PJA2, SCAMP2, DBN1, TREM1, PIM1, BRF1, ANKRD28, GRSF1, ACVR1, TUBGCP6, BTN2A2, EEF2K, HAPLN3, POFUT1, HSPE1, ZNF276, PRMT3, ELOVL5, BRWD1, CAMK2N1, PTPN4, RAD23B, MS4A7, ACSL3, TMED7, SEPTIN6, OGFOD1, TMEM183A, ZYG11B, USP38, JOSD1, TJP2, DPY19L1, SCNM1, RALBP1, ADGRE2, SARAF, ABHD2, NLRP1, MSL3, EIF1AX, STK10, VAMP4, BCAT1, SLC38A2, SECISBP2L, ZMYM1, ZFP91, PTPN22, SURF4, TNPO1, ZMPSTE24, MBNL3, IL11RA, MSH6, CNPY4, PSMA2, CLCN3, SYNJ1, RBM18, RELA, C9orf72, TSHZ3, MLLT10, TAGLN2, FHL2, CAPZA1, DICER1, TCF12, TENT5C, AHSA1, SYVN1, SPAG9, OGDH, LYRM2, RAB7A, ATL3, IGF2BP2, HEATR6, ZCCHC7, MAX, PSME2, NDUFB11, RRAGB, MEX3C, CCDC50, UBXN4, TAF1B, UBE2V1, GAPVD1, NOMO1, DIP2B, UBN2, XPO4, USP10, TRAF5, COBLL1, EBF1, DPYSL2, FAAP20, SOX4, SAR1A, PTGR3, AP2B1, SEC62, VPS25, MTHFR, FKBP1A, VPS18, USP5, WDR81, ACO1, CCDC91, UBE2H, CHD4, CYTH1, NSUN3, ALG5, CEP68, TRAK2, FRAT1, RAD51AP1, HECA, BMPR2, ERLIN2, ACTMAP, SLC4A7, ACSL1, CDC42SE1, MIER1, SLC35E3, ZNF800, ZNF621, CNOT8, HDHD2, RAB3IP, SF3B3, DUSP14, ZDHHC23, LRATD2, SIRPG, SNX3, ACSL4, FAM53C, MBP, SUMO3, ABI1, ZBTB4, TBC1D10B, RPA1, BANK1, AAMP, ATXN1, RXRA, SMARCE1, ANKRD46, POLR3A, PSME4, CASC3, KLF13, PMF1, NETO2, ACTR1A, FOXJ3, NT5C2, MTMR3, RPS21, MSI2, SNX1, CCDC93, ABCC4, TMED5, UFM1, EMP1, PLAC8, CDK6, MRPL21, TBCE, EIF4A2, MRTFA, RALGPS1, ANTXR2, PATE2, SELPLG, BRPF3, RPS4X, IDS, PMPCB, IQGAP2, FCER1G, RAB43, PRNP, LDLRAP1, PABIR1, PPP3R1, HCFC2, CRTAP, DTX3, DHRS12, ZFP36L1, VKORC1L1, MRPL42, ANAPC4, ANAPC13, KHDRBS1, RAB27A, SPPL3, MTMR10, LRRC57, UBE4A, SON, ST13, CCDC6, RSPH3, TUBGCP5, RAB9A, SUV39H1, BCL9L, TOPBP1, BTBD7, OSBPL9, SEPTIN1, FEM1C, GMPR2, TGFBR3, SPIN4, SCD, MAPK1, RAB40B, FBXO11, ATP1B3, APRT, RNF19A, PPM1D, CYRIA, EFR3A, IBTK, RARS1, ARK2N, UBE2N, LPP, SRRM2, ANKRD11, PBX3, WASHC4, UCHL5, PLPPR2, ARL8B, GMEB1, G3BP1, FBXO28, CD226, FCHSD2, SLC71A1, RAB10, SSR2, SERINC3, TMEM176B, PARP9, MRPS2, SPRY1, COG6, DHRS3, PIP4P2, FOXP1, SNX27, HAX1, SLC35A5, RLIG1, EEPD1, ATP2B1, PAPSS2, ZNF385A, HERPUD2, PTGER4, PPARD, SDHD, CANX, SEPTIN11, NBPF10, FAU, OSBPL11, ATP9A, BMF, LSM3, SCMH1, BTK, MMGT1, RPS6KB1, FECH, MAD1L1, CCDC90B, TUBGCP2, CTSO, CHST15, ESS2, RNF38, THUMPD1, TRIM33, CEP78, PABPC1, ABCB10, ATF6, TMEM97, NEK1, FBXW7, ATF6B, ATP5MC2, RRAS2, TM9SF1, NFIC, PREPL, MRPL19, RAB8B, MAP2K1, AKAP13, THOC3, FOXJ2, CPNE8, DNAJC4, MARK2, CCNG2, PCNP, NUDCD3, AP3B1, ZRANB2, MYO5A, GP6, TMLHE, MAN2C1, U2AF2, ZNF22, PNKD, RPS24, TACC1, POLA1, SYNCRIP, RIMS3, DPP4, SMPD1, CUL4B, MIGA2, NEMP1, TMCO1, RPS23, LANCL1, GSPT1, NCOA1, SIRT2, SLK, DCUN1D5, TMOD2, STAU1, LSM12, ABRAXAS2, SOCS2, SLC25A19, HABP4, TNS3, LMBR1, PLAGL2, DDX17, ENSA, RPL4, RAB11FIP5, ALS2, SMAD7, FOXN2, LANCL2, LILRB2, AQP9, ARHGAP15, LCOR, SAP30BP, TBC1D9B, SLC38A9, RPS6KA2, CHD6, RTTN, MMAA, PAK2, DDX11, SNX4, ZFHX3, PLGLB1, POLA2, NCOA7, PTPRE, PDZD8, SDAD1, MADD, PHKG2, KPNA1, DYRK2, ABHD14B, RFTN1, ZNF692, RHBDD2, ZNF507, SMAD5, RSU1, TMEM109, USP42, SH3YL1, CKAP2, INPP4A, PSMF1, DCTN3, SERBP1, NCSTN, ZNF641, ARHGAP9, PTAR1, ATP8B4, SLFN5, BICD2, PRCP, NDUFB2, SERINC1, ARSB, MBNL1, CDCA7, RAB22A, NHSL2, TMEM170B, TFRC, SLC15A4, TMEM185B, PRKAA1, KLHL20, PIAS2, SNAP47, D2HGDH, POU2F2, MTMR6, CBX5, USP9X, PRRC1, PACC1, UBQLN2, OCRL, SLAMF6, M6PR, CMTM7, TOP3A, SLC49A4, BMI1, OSBPL1A, DCUN1D1, ACLY, B4GALT5, EML4, ZBTB2, BLTP3A, MFHAS1, CCT5, RRP15, ZNF532, RPRD2, L3MBTL2, RAPGEF2, UBR2, RAB2B, SLFN11, WDR12, NUCKS1, ETF1, NR3C1, VAT1, RHOA, SH2D1B, FAF1, SLC71A2, BCL6, COX10, RNASEK, VDAC3, PDPK1, MSN, PTRH1, ARID2, FBXL5, CRYZ, PPIE, FCGR2B, CORO7, CLCN6, GPN3, COG2, RBBP4, ADNP, EDF1, ZNF746, CSF1R, SEL1L3, NFAT5, ACTR10, EPB41, ATP6V0B, USP48, SET, SYT11, TMEM127, PBXIP1, SLAMF7, CCT4, ZNF75A, LAS1L, ATG9A, JMJD1C, KCTD9, MYNN, NDEL1, SNX14, PON2, PPP2CA, SNX11, KLRF1, TSPAN18, RASSF2, APH1B, ILRUN, VNN1, MMS19, NME6, DIAPH2, ETFRF1, VCF1, RFX7, MKRN1, EXT2, PRICKLE4, SUCLG2, VPS37C, GCLC, SHISA5, GBP2, WDFY1, RNF141, CAB39, PABIR2, KPNA4, NCOA6, CCNYL1, CEP192, DGKA, NUP155, CSTF2, TTC17, HACL1
